Paper: PMC7843581
Gene lists read by software from the paper's tables and supplementary files (Rummagene). Names were converted to human gene symbols, whatever the organism studied; row order is not kept.

Column: 417_2020_4896_MOESM1_ESM.docx-0-Gene
Caption: of the most common pathological subtypes and/or sites revealed shared predisposing genes (Supplementary Table **1**)  Genetic mutations shared between first primary and second primary malignancies affecting eye and ocular adnexa . (DOCX 33.9 kb)
Genes (28): AKT1, ARID1A, ATM, B2M, BAP1, BRAF, BRCA1, BRCA2, CDH1, CDKN2A, EGFR, EZH2, GATA3, HRAS, MLH1, MSH2, MYC, NFKBIE, NOTCH1, PIK3CA, PTEN, RB1, REL, RUNX1, TERT, TET2, TP53, XPO1
